Gene lists read by software from the paper's tables and supplementary files (Rummagene). Names were converted to human gene symbols, whatever the organism studied; row order is not kept.

Genes (7): AKT1, PCNA, GAPDH, MCM2, PGK1, MCM7, CCNE2
Column: jvi.01097-25.nxml-TABLE_3-Primer

Paper: PMC12645909
